Paper: PMC3275548
Source: Rummagene, which extracts columns of genes from supplementary tables. Genes are given as human symbols even where the study used another organism, and not in the table's order.

Column: 1743-7075-8-88-S6.XLS-Sheet1-Human_orthologue
Caption: experiments using liver tissues from these zebrafish. In DIO-zebrafish fed Campari tomato expression of 11**6**  Additional file 6Table S3. 168 probes were altered by Campari tomato in comparison to regular tomato  Click here for file
Genes (88): ABHD17A, ABHD2, ALDOC, ANKH, ANKRD9, APOOL, ARG1, ASIC4, BATF, BBS7, BTBD2, BTG3, CACNB1, CEL, CELA1, CEP63, CHFR, CIBAR1, CLDN1, COLEC11, CPNE5, CRPPA, CTRB2, DAZL, DEF8, DHODH, DPH5, ENGASE, FARSA, GAS1, GAS6, HADHA, HBD, HBZ, HEG1, IFITM5, IL13RA2, JAGN1, KIFC1, LDLR, LRRC8A, LYN, MAPRE3, MDH1, MED15, MGLL, MMACHC, MTX1, MUS81, NCF1, NELL2, NIPAL3, NOL6, NR2F2, NUCKS1, NUP37, NUP42, OXA1L, PDE4B, PEBP1, PITRM1, PPP1R10, PSMD10, PTK2, RARG, RASSF1, RHOBTB2, RNF168, RNPC3, RTN4RL1, SGTB, SLC1A1, SLC2A12, SLC2A8, SMARCD3, SPATA17, SREBF2, STAT5B, TACC3, TECPR2, TOMM7, TRMT2A, TRMT5, VANGL2, VRK3, WASL, WDR18, YES1
